Paper: PMC11485307
Gene lists read by software from the paper's tables and supplementary files (Rummagene). Names were converted to human gene symbols, whatever the organism studied; row order is not kept.

Column: ALZ-20-6669-s002.docx-0-NeighboringGene
Genes (27): INPP5D, SORL1, CD2AP, FERMT2, TOMM40, SLC24A4, CLU, CASS4, PICALM, NECTIN2, ACE, PTK2B, TREM2, APOE, ABCA7, IQCK, CD33, KCNJ15, WWOX, GCH1, ADAM10, MS4A6A, CELF1, CR1, EPHA1, ZCWPW1, NME8
